Paper: PMC8992513
Gene lists read by software from the paper's tables and supplementary files (Rummagene). Names were converted to human gene symbols, whatever the organism studied; row order is not kept.

Column: cdr-2-680.nxml--Protein
Caption: in HCC[198]. Although several somatic mutations in genes involved in EMT have been described **[Table 10]**  Somatic (S) mutations affecting coding (c) and non-coding (nc) regions of genes related to epithelial-mesenchymal transition (EMT) in primary liver cancerVIMSSMAD3HIF1ATGFβ-1ZEB1ZEB2NDCDH1ILKNestinSNAI1
Genes (9): SMAD3 NDP ILK ZEB2 CDH1 HIF1A ZEB1 SNAI1 VIM
